Paper: PMC10802395 (part 1 of 4)
Source: Rummagene, which extracts columns of genes from supplementary tables. Genes are given as human symbols even where the study used another organism, and not in the table's order.

Column: media-3.xlsx-Ub_original-Human_homolog
Genes (945): MAP6, ADGRL3, SPTBN1, VDAC2, KIF5A, WWP1, HNRNPR, ABCA9, SETSIP, ANXA13, ELAVL2, CCT2, DNAJB6, PSMC6, TBCA, GFAP, ATP6V0A1, TOM1L2, RNF123, UBA3, HOMER1, CCDC136, LRP1, DYNC1H1, PTMA, SRSF3, ARPC5, MRPL24, GARS1, ANXA11, UBA52, VPS35L, PIP5K1C, SLC8A1, ATP2B2, G3BP2, DPP10, KIAA1549L, ANK3, IPO5, RUVBL2, CCT8, OTUB2, ELFN2, KCNC2, MAP4, CCT7, RPE65, UBASH3B, HNRNPK, SLC6A1, RAB4A, ATP5F1B, NEDD4L, RAB26, BIRC3, PTP4A2, MARCKSL1, BZW1, CORO2B, ARPC2, CALB2, RPS3, USP34, CLCN6, SLC6A13, UBFD1, PRMT5, HSD17B4, RPS13, CAMK2A, CSNK1A1, RALGAPB, PSMC2, SRSF4, CCT5, NTRK2, EPN2, SNRPA1, PSMD1, MAPT, HNRNPL, HCFC1, RPS2, NEFH, AASS, GPHN, TUBA1C, NAA15, ACTR1B, SFPQ, FTL, PRKCE, HP1BP3, FAF1, MTMR7, PEA15, CPLX3, SLC12A2, SLC17A8, DNAJB2, RSU1, GPS1, TRMT2B, NACA2, RPS9, GNB1, MAGOHB, RUFY3, EEF1G, PSMA8, CDC42, CAT, APOA1, RAB3C, TTC9B, SLC27A1, RYR2, NOS1, TMEM106B, RAB8B, FAF2, CD44, CDIP1, GDAP1L1, UBE2D2, RAB2A, GABRA1, TCP1, CBR3, AK1, DDI2, CAND1, LDHA, CPNE3, MYH13, GAPVD1, NUP107, IARS1, TRAPPC8, ALDH7A1, S100P, SCP2, IQSEC1, GLIPR2, RAD23A, CLTC, BSN, SULT2A1, SIPA1L1, SLC6A15, ARL6IP5, COPA, SCCPDH, CS, PGAM2, JAM3, PRKAR1A, SYNCRIP, ABCE1, TPP2, KRT76, GNAZ, MCM4, PRPS2, RTN4, GOLGA7B, H1-0, ATP5F1D, ATP6V0A2, NMNAT2, NARS1, CLASP2, TGFBRAP1, NDRG1, IQSEC2, PSMA2, PRKACG, SLC4A7, CADM2, PLXNA1, SND1, VPS45, PALM, TUT7, RPS3A, PSMD7, GRIA3, CAMK2D, MAP2, EPS15L1, CMPK1, APLP1, USP25, VBP1, CCT3, MPI, DNAJA1, DIP2B, DPYSL3, MCAM, ABCD3, VTI1A, ANO1, CMAS, TOMM34, NAPB, NDRG4, CIRBP, STXBP1, NAP1L4, ALDH3A2, USP7, RALA, RPL23A, MFN1, GSN, NOP56, ERH, SLC44A2, SLC24A2, SDC3, PKM, GIPC1, PSMB3, PFKFB4, TMOD2, REEP5, VAPB, MSN, HTT, AHCYL1, HSP90AB1, CYB5A, BIN1, RNF141, TRAPPC11, LMNB2, PHGDH, RAP1A, KCNA1, UCHL3, SEPTIN6, SLC16A3, UPF1, HNRNPUL1, CHMP2B, AP2A2, RPL19, AKAP12, SLC17A6, FUNDC2, CNOT10, PRKAR1B, GCN1, SLC7A14, MORC2, PGM1, CLCN2, HNRNPA3, SLMAP, KRAS, PSMB1, ITGB2, GPM6A, AP2M1, ANO2, SLC6A9, RIOK3, GDI1, NGLY1, MAP2K2, SLC8A3, AP1B1, HNRNPU, RAB8A, CRABP1, TOM1, ADCY6, PPP1R7, ANK2, CALCOCO2, RPL13, LMBRD1, GNA13, NINJ2, IDH1, VCL, ATP1B3, CPNE1, MDH2, H3-3A, PTPRD, ELAVL3, SLC4A11, SYN3, VIM, CNDP1, PSMG2, SLC44A1, S100B, DCTN1, PPA1, INSR, ABCA3, CSE1L, SCN2B, MINDY2, TMEM63A, NECAB2, FRYL, CYFIP2, RAB6B, HSPB1, EHD3, EEF1D, CRYZ, IMPDH1, YBX1, RAB35, PPP2R1B, RPS8, NLGN3, GSTA1, SCAMP1, SLC13A5, HMGB2, GNAI1, CAPN2, CACNB1, AHSG, ARL8B, YWHAB, YKT6, H1-1, RPL10A, SF3B3, CP, ARL3, CPE, NRSN2, FLOT2, NUP160, CA14, PDCD6IP, GFPT1, SDC2, GGT7, RAB1B, APPL1, SYT2, GYG1, ARPC1A, NCAPH, TNNT3, CNTNAP2, BMPR1A, NCAM2, TPM1, PRMT8, INA, VPS18, ETNK2, POLR2A, UBE2NL, ATP2A3, SNAP91, S100A3, CPLX1, ANKH, CPNE7, BPGM, MAOA, NUP205, CARS1, FAM171A2, GAD1, RAB7A, PCLO, PYGB, TFAM, ALAD, MAG, SYNE1, SPA17, ATP8A1, HK1, PTPN11, EEF1A1, VPS35, XKR5, NRXN1, VPS36, ISG15, UBE3B, BCAP31, PAPSS1, ATP5MG, AP3B2, CACNG4, CALM1, SLC35G4, GDI2, TLN2, GPI, PLP2, SLC47A1, SYP, GRAMD4, NOVA2, PSMA6, CTSD, NDUFA5, QKI, ANK1, GABRB2, TUBGCP2, DPYSL5, ISLR2, TCP11L1, SLC3A2, OLA1, TRAPPC6A, EPRS1, IQGAP1, AP2S1, EXOC4, TTC31, EPS15, MTA3, CLMP, FABP2, RAD23B, UCHL5, USP9X, IL1RAPL1, MDH1, KCNJ15, CBX3, RIC8B, SNX27, SYT11, HARS2, PDXK, MPP2, GLUL, SH3GL2, CHIC1, GRIA2, SPART, IPO7, CNTNAP4, RANBP1, CYP20A1, TFG, CASK, HSPA4, SOD1, MTURN, SCAI, PTPRS, LGALSL, RPS17, DYNLRB1, CAPZB, MYO6, ARRB1, SYPL2, GNPDA2, CYP19A1, UBQLN4, MACROH2A2, SUMO3, WDR48, SYN1, ADD1, CLIC4, RAB6A, RPL28, TSC22D3, SLC4A4, CFL2, RPS20, IKBKG, L1CAM, RPL30, XRN2, LAPTM4A, DAG1, SLC12A5, GNG2, CPNE5, PPM1E, MAPK10, KIRREL3, USP5, KHDRBS1, CDC50A, PABPN1, PSMD13, ADCYAP1R1, GSTP1, DPP3, VDAC1, AHNAK2, TOLLIP, RIMS2, MFN2, PITPNA, UBE2L5, RPL3, PAK1, USP24, PAFAH1B1, UBL3, EIF1AX, PCDH1, RHOC, COPS6, CDH2, SV2B, KRT32, GNA12, PTPRF, CUL5, FMO4, ACOT7, ACSL1, PPIF, RPL27, GOT1, ANKIB1, MYO1B, SLC16A1, NIPAL2, H2BC8, HPCAL1, RPS24, PYGL, CDCP2, NOAZFP, PRDX2, UBE2K, NRXN3, CNKSR2, MAP1A, CRMP1, PANX1, NPTN, DNM3, CADPS, PLPP3, ATP2A2, FABP3, SLC25A6, NFASC, BROX, STXBP6, PLCXD3, RPL18A, SYT12, PFN2, CSPG5, EFHD1, STAM2, RPS11, SFN, EIF4G1, PSMA4, NSG2, SCYL3, CCT6A, NSFL1C, RPS10, USP46, CPT1A, SEPTIN7, ADAP1, EPB41L3, EPN1, EIF5A2, RPL6, DDX39A, SLC22A4, MAP1B, DCTN4, PI4KA, RPSA, DNAJA2, STK39, MTOR, DLG1, FABP4, ASCC3, MARCKS, ATP2B3, HCN1, WBP2, PICALM, SBF1, MYH10, GNAL, PAM, RPL14, LRSAM1, VDAC3, EPDR1, SYT1, TNPO2, DPYSL2, BIRC6, VPS33A, USO1, AP3D1, LARS1, FIS1, COX4I1, SLC13A1, SCAMP5, CALY, USP12, STMN2, HDAC1, NCALD, SLC20A2, MAPRE1, ATP6V1H, EFR3B, RAN, ATP2B4, RBMXL2, SNAP25, METAP2, DYNC1I1, DENND11, SPTAN1, RGS7, BCAS1, RPL7, SLC39A3, KIF1B, TP53BP1, FKBP1B, LTF, KIF1A, AARS2, CPNE2, ABHD17B, USP4, SLC6A17, SMARCC1, MTX1, FAM107A, ACADVL, PPCS, ROBO2, GJB1, HNRNPA1, HSD17B12, CUL1, SLC22A7, MYO1D, RABEP1, RBP5, VWA5A, CNP, ARL6IP1, RNF185, ABHD17A, UBA1, PSME3, CAV1, DMXL2, RAB10, HERC1, DLK1, SH3GLB2, RAP1GDS1, YARS1, GJA1, HMGB1, GAPDHS, DCAKD, SYNJ1, ADGRB1, MACROH2A1, FSCN1, MB, EPB41L5, PTPRN2, EXOC5, DARS1, ITM2C, XPO1, SLC6A11, OGT, RAB11A, LDHB, UBXN6, EZR, VAT1, RAB3A, RABGEF1, NAPA, LIN7C, TMX3, WDR47, HSP90AA1, NPDC1, GJD2, YWHAG, CDH6, MAPK1, ANKRD13A, PLXNA4, CBX1, MYH9, PFKP, CUL3, GDPD2, NUCLEOLIN, RAPGEF4, SCN8A, NAMPT, CAVIN1, AGL, CELF2, STX4, PDE8A, TOMM70, DYNC1LI2, VAMP7, PGK2, RAB39B, RPS7, YWHAE, HGS, RPL13A, EML4, FAM120A, SCG2, FABP7, EPB41, FRY, PPP3CA, UMPS, NUP98, PRDX6, UBA2, UBE2E1, H2AX, PSMD2, ITPR1, UBE3A, RPL4, CCT4, VCP, HERC2, DNAJC5, MGRN1, LMNB1, GNAI2, PRKCD, PPP2CA, ATP6V1C1, VSNL1, PCMTD1, NSF, ATP6V0D1, GGA3, HUWE1, CTBP1, SNCB, PCDHB2, DOCK3, ITM2B, RPL24, MPZ, UNC45A, CHMP6, ITCH, NCAM1, PABPC1, DIRAS1, ABCF2, RTN1, NIPSNAP2, RPS4Y2, ALDH18A1, ENO1, UCHL1, UBR4, MAPK8IP1, DCTN3, ATP1B1, UHRF2, MCEE, NEFM, SF3A1, ATP5PF, KCNA3, TOP3B, SLC32A1, DDR2, NRCAM, SEMA4C, CACNA1B, SHISA7, LRP8, TRARG1, PLCL2, DEF6, CCDC50, HNRNPAB, HPCAL4, UBA7, PLXNA2, AVL9, CACNG3, SLC1A2, PIP4K2A, DNM1, FARP1, PSMA3, PLD1, RPL7A, THOP1, PSAT1, PLEC, ATP6V1F, DCUN1D2, GNG7, PACSIN1, MAP4K4, TJP1, ADRM1, ATP1A1, SLC2A1, GNAO1, CANX, PPP3R1, GOLGA7, MTCL3, ATP6V1E1, MBP, UBE2G1, GPM6B, EIF4A2, PTPN23, RAB5C, HSPA6, RPLP0, PSMA5, ACBD7, EPB41L1, ATP1B4, TALDO1, PPP1CC, CYB5R1, SEPTIN12, HRAS, NECTIN1, SV2A, PURA, APOE, PLCB1, PURB, KCNMA1, TPI1, DRG2, HTATIP2, G6PD, PLXNA3, VAMP1, DLG2, ZZEF1, MTPN, HSDL1, CAMK2B, SRSF1, TCP11, SUMO4, RPL11, HEBP2, XPO7, ZFR2, MYO1C, NAE1, ITM2A, PPP2R5E, TMEM63B, DLG3, KIF5B, PDPK1, GNAQ, NBEA, ARHGAP1, CAB39L, GRM7, ATP2B1, CAPZA2, TKTL1, NONO, PSAP, TYRO3, EIF3L, GABBR2, ATP6V1G1, SH3BGRL3, STAM, GNPDA1, DPYSL4, KCNA2, ABCA1, ROBO1, ATP8A2, ELAVL4, MLC1, CKB, NME2, SGTB, SNX2, PHKB, PSMC3, ABCF3, STX1B, UBXN7, NAPG, VPS26B, VTI1B, PLCB4, RPN1, RAB14, CACNA1E, CAB39, DYNLL2, PLPPR4, PIP5K1A, HBG1, AMPD2, EPB41L2, MFAP3L, FAM131A, IFI44L, SYN2

Column: media-3.xlsx-Ub_original-Human_Gene_sysmbol
Genes (943): PFKP, CLCN2, LDHA, SNCB, FRY, MAP2, RAB14, ANK1, RPL14, AHSG, PSMA3, UBXN7, SIPA1L1, NLGN3, S100P, PPP1CC, EPB41, ATP6V1C1, MAPK10, NCAM1, MAP4K4, STAM2, BMPR1A, RPS7, RAB2A, THOP1, RAB1B, AHNAK2, PPP3CA, SYP, XKR5, RPS11, DDI2, RAB3C, NCALD, VCL, RPL28, PSMA6, PRDX2, CLCN6, YWHAB, CA14, JAM3, FABP3, GAPVD1, FIS1, KRT32, PICALM, TP53BP1, CANX, ZZEF1, NUP160, SDC2, GDAP1L1, SYN3, EEF1A1, GNPDA2, CKB, FSCN1, CMPK1, GNG2, CUL5, STXBP1, USP46, ELAVL4, PPIF, SLC35G4, SNRPA1, ANXA13, G6PD, HSPA4, ATP1B4, GNAO1, HCN1, KIAA1549L, SLC32A1, EEF1G, GAD1, WDR48, SUMO4, HPCAL1, MFN1, UBA3, ETNK2, DEF6, PRKAR1A, ATP5MG, KHDRBS1, UBE2K, ABCF2, NEFH, CSNK1A1, GABBR2, TUBA1C, ABCD3, RGS7, REEP5, GNAZ, XRN2, IL1RAPL1, MBP, TUBGCP2, MDH1, RUFY3, PTPN23, AP3B2, IPO7, BIRC6, CLIC4, HPCAL4, HP1BP3, ADAP1, TMEM63B, TPM1, LGALSL, CAT, CPT1A, G3BP2, ADRM1, MYO1B, SLC6A11, SLC6A15, VAMP7, ATP2B4, HERC2, CACNG3, ROBO2, CPE, USP5, LTF, MAP4, MYO1D, VPS45, VWA5A, GDI1, SLC20A2, RAP1A, MAOA, TMEM106B, VCP, HOMER1, ATP2A3, SNAP25, RBMXL2, PRKCD, UBE3B, FAF1, MDH2, MGRN1, ALDH18A1, PEA15, GDI2, RPL13, PACSIN1, SND1, CDC50A, DLG3, ABCA1, BROX, VPS18, SETSIP, ATP5F1B, AK1, SFPQ, SLC8A1, EPS15L1, DNM3, RPL11, RPS3, NGLY1, SLC12A5, RAB3A, CUL1, ARL8B, CACNB1, STX1B, TOMM70, RAPGEF4, ADCYAP1R1, NINJ2, GIPC1, UBE2G1, PDE8A, AARS2, SFN, PFN2, HNRNPR, PSMC2, PGK2, EPB41L2, ATP6V1G1, YWHAG, DLG2, TRMT2B, UBE2D2, UBXN6, GNB1, CYB5R1, RUVBL2, GRIA3, LMNB2, SNX27, MTMR7, MINDY2, ATP8A2, SLC4A11, CMAS, DCTN4, LRSAM1, PAK1, TOP3B, CNKSR2, INSR, CRABP1, VAMP1, CHMP6, HBG1, GNAI1, VPS26B, XPO7, SOD1, PALM, RAB8B, GPS1, DIRAS1, ACOT7, CAMK2B, COPS6, ANKH, PLPPR4, ISG15, SHISA7, PAPSS1, CYFIP2, SYT12, MPI, PURB, GNG7, PPP3R1, UCHL1, GPM6A, RIOK3, SLC44A2, RPS3A, CACNA1E, WDR47, KIF1B, HNRNPA3, ADCY6, PTPRD, GFAP, MLC1, PIP5K1A, CCT5, MYH10, PRKAR1B, UBA2, SRSF3, VPS33A, PSMA5, RIMS2, SLC4A7, PPP2R1B, UCHL5, PI4KA, STX4, NOS1, ABCA9, SLC6A13, ASCC3, DPYSL3, GOT1, SLC17A6, RPL18A, PLCB4, UBL3, PPP1R7, RAB8A, YBX1, EFHD1, CCT6A, LMBRD1, RAB7A, ITM2B, CCT2, NECTIN1, NMNAT2, TOM1L2, RANBP1, TNNT3, PLCB1, ARPC2, RPS13, PSMA4, CAMK2A, CCT8, SCYL3, IQSEC1, FKBP1B, FAM171A2, RAB6B, GLUL, SMARCC1, DOCK3, GJD2, ATP2A2, PSMC6, MYO1C, NRXN1, HSD17B12, GSTA1, EIF1AX, CCDC136, AMPD2, SGTB, SCG2, PDPK1, HSD17B4, ADD1, WBP2, PSMB1, TTC31, SF3B3, PABPC1, CACNA1B, GCN1, GGT7, HMGB2, MPZ, PRDX6, FMO4, SLC13A5, PSMD1, DPYSL2, TOMM34, QKI, ALAD, EPN2, RAD23A, ATP6V1E1, ATP1B3, DCTN3, DYNLL2, TGFBRAP1, EPRS1, NDRG1, EPN1, PTPRN2, NUCLEOLIN, CTBP1, PPP2CA, IMPDH1, AP2A2, LRP1, NSG2, UBASH3B, MAP1A, CAB39, TTC9B, HUWE1, CELF2, CYP20A1, KCNC2, RYR2, SLC6A1, SCCPDH, UBFD1, PRMT8, PLXNA2, HTT, PSMB3, FUNDC2, AP2S1, PLXNA1, RABGEF1, HNRNPAB, LDHB, CCT7, ARHGAP1, TFG, SYT1, SUMO3, FRYL, HCFC1, UHRF2, POLR2A, PTPRS, CACNG4, SLC8A3, GNAI2, PSME3, GRM7, HTATIP2, EML4, RPL27, PCDH1, CRYZ, USP9X, AKAP12, METAP2, RPL23A, CNP, SPART, RPL30, RPS9, LRP8, UBE2L5, ARPC1A, KIRREL3, TRAPPC8, ATP2B1, SLC27A1, ATP2B3, FAM120A, ARL6IP5, USP25, UBE2E1, CDH6, ARRB1, STMN2, CAMK2D, ATP1A1, GNA13, CYB5A, SEPTIN6, ENO1, GAPDHS, KCNJ15, ISLR2, ANKIB1, EPB41L3, GLIPR2, SF3A1, AP1B1, CPNE7, HSP90AB1, NOVA2, NCAM2, GNA12, SLC39A3, TPP2, WWP1, CYP19A1, SLMAP, MAPK8IP1, NAPA, PTMA, CBX1, AP3D1, RPS2, PAM, RPSA, BPGM, CALM1, CAVIN1, ITM2C, RPL4, ITM2A, SLC12A2, PPA1, HSP90AA1, CORO2B, MARCKS, CFL2, S100B, NARS1, ATP5PF, SCP2, EIF4A2, ACSL1, IPO5, SULT2A1, GRIA2, SLC22A7, DDR2, ZFR2, TALDO1, GPM6B, USO1, GDPD2, HEBP2, PDXK, KIF5B, RTN1, SCAMP1, SEMA4C, NDUFA5, RAB6A, SH3BGRL3, TOM1, PHGDH, DNAJB2, CBX3, HNRNPL, NRXN3, DENND11, RTN4, SNAP91, DYNC1H1, SLC6A9, PTP4A2, SLC3A2, VPS35L, VIM, MYO6, ALDH7A1, CPNE1, RIC8B, FLOT2, SPTBN1, GGA3, PLXNA3, CPLX1, RAB11A, NEDD4L, CP, SPA17, UBQLN4, CSPG5, MAP6, PIP5K1C, VTI1B, MAP1B, PITPNA, VPS35, ANXA11, VPS36, CPNE5, NBEA, ANO1, SV2A, ANK3, MTA3, CCDC50, MAPT, ELAVL2, ATP2B2, CCT3, UPF1, SLC16A3, EIF5A2, UCHL3, GPI, SLC7A14, EPB41L5, MYH9, PSAT1, CAPZB, ITGB2, MORC2, GJB1, OTUB2, HNRNPA1, UNC45A, AP2M1, CCT4, EFR3B, BCAP31, TPI1, ATP6V0A1, S100A3, KRAS, RAD23B, DCUN1D2, CDCP2, CHMP2B, SNX2, COX4I1, SCAI, MTX1, UBR4, ANO2, UBE3A, ATP8A1, MAPK1, RAB4A, TRAPPC6A, STXBP6, MACROH2A1, NUP107, MB, TNPO2, TSC22D3, RPS17, GJA1, SLC44A1, TRARG1, VDAC1, RSU1, RPL7, CPNE3, SRSF4, PIP4K2A, L1CAM, GNAQ, DCAKD, ACBD7, PSMC3, RHOC, CSE1L, TMX3, DAG1, CAPN2, BIRC3, PLPP3, RPL3, ANKRD13A, KIF5A, CDH2, KCNMA1, ROBO1, APOE, MSN, RALGAPB, GYG1, KCNA3, LARS1, TRAPPC11, UBA7, PSMA2, CPLX3, CAPZA2, GOLGA7, DNAJC5, VAPB, ATP6V1F, TYRO3, RAB5C, PAFAH1B1, PLEC, TKTL1, DCTN1, DNM1, UBE2NL, KCNA2, GABRB2, PYGB, MTOR, PPCS, RPL24, FARP1, PRKCE, HGS, BIN1, OLA1, RPN1, SEPTIN12, MTCL3, NUP98, SLC6A17, AVL9, EXOC5, PSAP, DRG2, ATP1B1, VSNL1, FABP7, ATP6V0A2, MCEE, UBA1, EPS15, GNPDA1, GSTP1, DNAJB6, PLD1, PSMG2, MYH13, VBP1, NAMPT, RAP1GDS1, PPM1E, IKBKG, BCAS1, AASS, PTPRF, NPTN, KRT76, FAM107A, TUT7, TCP11L1, SRSF1, RAN, NME2, VTI1A, PURA, CLMP, SLC2A1, PKM, EXOC4, RALA, ALDH3A2, DDX39A, SLC25A6, CNOT10, CLASP2, TOLLIP, SYNCRIP, NONO, MAP2K2, PLCXD3, PSMD7, HERC1, LAPTM4A, DYNLRB1, SV2B, NOAZFP, H3-3A, ARL3, EIF3L, HSDL1, PCDHB2, ATP6V0D1, CDIP1, FABP2, YKT6, RPS8, ABCA3, SYT2, UBA52, HRAS, PSMD2, MCAM, STAM, IARS1, RPL7A, SLC22A4, TBCA, IDH1, NTRK2, DYNC1LI2, PCMTD1, NAP1L4, YWHAE, ELFN2, RABEP1, USP34, PHKB, CDC42, ABCE1, PANX1, EEF1D, FTL, RAB35, SYNE1, USP7, TLN2, CAV1, SH3GLB2, OGT, RPL13A, PGM1, ABCF3, HNRNPUL1, CLTC, RAB10, ABHD17A, CADM2, PLP2, TMOD2, NSF, SCAMP5, RPL6, EHD3, CNDP1, HSPB1, H1-0, DLK1, ATP5F1D, SLC47A1, FABP4, HSPA6, SLC16A1, NAE1, PRMT5, GABRA1, IQSEC2, SPTAN1, CPNE2, RAB26, ADGRB1, SYNJ1, PGAM2, RPE65, GRAMD4, CALCOCO2, CNTNAP2, PLXNA4, CALY, KCNA1, EPB41L1, FAM131A, MCM4, NECAB2, PABPN1, EIF4G1, ARL6IP1, RPLP0, DNAJA2, DARS1, NAPB, PDCD6IP, HMGB1, CIRBP, SYPL2, USP12, SLC4A4, GFPT1, SLC13A1, PFKFB4, NEFM, DPYSL4, CTSD, NOP56, ERH, SYN1, PCLO, CS, PSMA8, H1-1, GNAL, DIP2B, MAGOHB, TCP1, IQGAP1, RNF123, RPS20, LIN7C, ACADVL, DPYSL5, SLC17A8, AGL, USP24, MAG, PPP2R5E, NSFL1C, MARCKSL1, CD44, CUL3, FAF2, PRPS2, ABHD17B, RPS4Y2, ATP6V1H, PRKACG, ARPC5, RAB39B, NACA2, ADGRL3, CAND1, NIPAL2, CHIC1, RBP5, SLC24A2, NFASC, SDC3, SYT11, INA, MTURN, COPA, PTPN11, PLCL2, ITCH, TMEM63A, NCAPH, MRPL24, NRSN2, CARS1, NRCAM, GOLGA7B, CAB39L, LMNB1, H2AX, AHCYL1, CBR3, EZR, USP4, XPO1, SBF1, HDAC1, SH3GL2, IFI44L, NAA15, HNRNPK, MTPN, CNTNAP4, DPP10, CALB2, ITPR1, CADPS, RPS24, RPL10A, NUP205, VAT1, TCP11, DMXL2, RPL19, DNAJA1, GPHN, DPP3, BSN, KIF1A, APLP1, NAPG, SCN2B, SCN8A, RNF185, DLG1, MACROH2A2, MPP2, RPS10, CRMP1, APOA1, HNRNPU, VDAC2, ANK2, UMPS, SYN2, NPDC1, MAPRE1, EPDR1, NIPSNAP2, ACTR1B, TJP1, HARS2, PSMD13, ELAVL3, MFAP3L, NDRG4, STK39, TFAM, HK1, CASK, YARS1, APPL1, SEPTIN7, VDAC3, BZW1, RNF141, MFN2, PYGL, GSN, DYNC1I1, SLC1A2

Column: media-3.xlsx-Ub_corrected-Human_homolog; media-3.xlsx-Ub_age_changes-Human_homolog
Genes (931): EPB41L2, WWP1, PTPN11, IQSEC2, ASCC3, CCT3, RPL13, ALAD, RPS11, AMPD2, DNM3, USP9X, XPO7, ITM2A, SCN2B, CIRBP, SCYL3, EPB41L1, RAB10, EPB41, VTI1B, SGTB, SLC44A2, RALGAPB, SLC47A1, NTRK2, CAV1, PTPN23, HRAS, FRYL, GNAI1, PSMA5, CSNK1A1, TBCA, CYFIP2, STAM, RPS7, APPL1, DNAJC5, FABP2, PSMD1, SLC22A7, USO1, MAGOHB, TMEM63B, PTPRS, PSMA2, GABBR2, RPL28, BIRC6, RAB7A, GABRB2, GNAQ, DCAKD, SLC4A7, HNRNPAB, MSN, PRKCD, NSFL1C, VSNL1, GNA12, TKTL1, OGT, ATP6V1C1, HSD17B4, PSME3, PPP1CC, PCDHB2, GSTP1, HGS, RPL10A, GDI1, CTSD, TNPO2, NMNAT2, PSMA3, NONO, SNAP25, NFASC, RPL24, RPS9, NECTIN1, CYP19A1, TOM1L2, DDX39A, VPS35, OLA1, GRAMD4, IKBKG, GNAL, IFI44L, CD44, AHCYL1, SLC25A6, GDPD2, SEPTIN12, EPDR1, SLC16A3, UBA52, EZR, BPGM, SRSF4, ANO1, MTX1, CTBP1, GGA3, YARS1, QKI, ENO1, CHIC1, VTI1A, CLIC4, RAB8B, PDE8A, GPHN, BCAS1, RPS3, MAPK1, RAB4A, DDR2, CUL1, RPL14, SLC24A2, MYH10, CDC42, EEF1G, UBA7, MTURN, CCT4, PRKAR1B, SYNE1, AGL, DOCK3, TMX3, ANKIB1, SULT2A1, NRXN1, CALB2, NOAZFP, SCAI, SIPA1L1, ATP2A2, PPIF, EEF1A1, CMAS, PITPNA, PSMC2, JAM3, VCL, COX4I1, ATP2B3, CCT2, FSCN1, RAB6A, SCAMP1, RPL18A, NEDD4L, SHISA7, MCM4, CPNE1, CCT7, GAD1, LAPTM4A, UBFD1, UBASH3B, SLC3A2, GOLGA7, VPS26B, SLC12A5, CASK, ABHD17A, APOA1, MPP2, MBP, TMOD2, PRKACG, SLC17A8, NAE1, CCT8, VPS45, SLC35G4, NEFH, PDPK1, H3-3A, MTOR, RPN1, DNAJB6, EPB41L5, SH3BGRL3, PPCS, HSD17B12, STMN2, GNPDA1, CCT5, CUL5, SEPTIN6, ADAP1, YWHAB, GPM6B, GNG7, CPLX3, ATP1B4, GFPT1, PSMG2, CAPZB, DIP2B, TFAM, UCHL3, CLTC, ATP6V1F, PLCB4, SYPL2, ANXA13, SLC32A1, UBE3B, NARS1, ARHGAP1, ADGRL3, EIF1AX, GAPDHS, ATP6V1G1, YWHAG, MFN2, COPS6, RPS4Y2, CYP20A1, GPI, PPP1R7, HPCAL1, RBMXL2, PALM, SPART, PSMC3, XKR5, COPA, TFG, PGK2, EIF3L, CACNB1, SLC6A13, LIN7C, LARS1, NPDC1, MYO6, POLR2A, LMNB2, GNB1, FTL, GNAO1, CPE, HP1BP3, SEMA4C, CSE1L, METAP2, DLK1, SLC6A15, RUVBL2, ERH, ELFN2, PABPN1, RUFY3, PHKB, TMEM106B, HMGB2, AHNAK2, RTN1, INSR, NSF, CAMK2A, MAP6, RAB5C, CMPK1, BIRC3, ATP6V1H, MYH9, DAG1, ISLR2, IMPDH1, CNDP1, STX1B, HMGB1, USP7, NAP1L4, PPP2CA, STXBP6, LRP8, RBP5, UBL3, USP5, DLG1, CNTNAP2, FABP7, VWA5A, FAF2, RPS8, RAB14, DMXL2, VAT1, PANX1, XRN2, MRPL24, RAB1B, RNF185, UBXN7, MLC1, RPL6, PRPS2, L1CAM, UBA2, TRMT2B, S100P, PIP5K1A, PSMB3, SMARCC1, CNTNAP4, HSP90AA1, ALDH7A1, GAPVD1, STK39, FIS1, NGLY1, BMPR1A, NAA15, MAP1A, RPL7A, GOT1, RPSA, RPLP0, IQGAP1, PICALM, PLCXD3, DPYSL5, GABRA1, CS, LDHA, ANK2, GSTA1, ARL3, MAP4, ITCH, SLMAP, NACA2, CPT1A, CAT, HSDL1, TYRO3, SV2A, PACSIN1, HNRNPL, RAD23A, ANKH, HNRNPU, CFL2, ROBO1, NCAM1, SLC6A9, CA14, GRIA2, MAPT, CAND1, PTMA, SYT11, NDRG1, ATP2B1, DCTN4, AP1B1, ELAVL3, UCHL5, MCAM, ALDH18A1, VIM, GGT7, LDHB, WBP2, G3BP2, RPL11, TP53BP1, LTF, USP4, MAPK8IP1, PLXNA2, TOMM34, ANO2, CELF2, SYN3, GNAZ, ROBO2, ALDH3A2, ARL8B, ABHD17B, PPM1E, RAB26, NAPG, MYO1C, CAPZA2, RNF123, ABCF3, FKBP1B, NUP160, EPN1, ATP6V0D1, CDIP1, MFN1, PSMB1, EHD3, DYNLL2, ANXA11, PCMTD1, EPS15L1, MTCL3, CHMP2B, KRT32, ACTR1B, LGALSL, UBE2K, NBEA, CYB5A, PLD1, EML4, SV2B, HSPA4, CPLX1, PTPRD, SNCB, RIC8B, EPS15, MARCKSL1, KHDRBS1, PRKCE, MACROH2A2, PRMT5, CPNE7, SNAP91, TOMM70, RNF141, DCTN1, KCNJ15, RAPGEF4, NEFM, CCDC50, ELAVL2, CDC50A, SLC6A1, RABEP1, ATP5F1D, AHSG, ANK3, NUP107, GIPC1, RSU1, UBR4, MAPK10, ATP2A3, ABCA3, RPS10, PAM, NRCAM, TUBGCP2, TRAPPC11, NDRG4, CKB, SNX27, S100A3, CNOT10, RAP1A, CALY, SDC3, SDC2, SYP, ATP6V0A2, PFKFB4, DNAJB2, CDH6, ARRB1, DPYSL4, PFKP, RAB35, DRG2, UBE2G1, SCCPDH, VPS36, PSAP, MFAP3L, NINJ2, ATP2B2, MTMR7, IPO7, EPB41L3, UBE2L5, TOLLIP, HNRNPUL1, SFPQ, GARS1, KIF5A, ARPC5, MGRN1, ACBD7, ANK1, UBE3A, TMEM63A, SLC27A1, UCHL1, VPS35L, HCN1, PAK1, UBXN6, ADRM1, GJA1, RPL13A, NSG2, PRKAR1A, PHGDH, CAB39, GFAP, SETSIP, SRSF1, SLC13A5, PIP5K1C, PTPRF, KCNA1, SLC1A2, HPCAL4, S100B, RAB2A, ATP5MG, ADGRB1, MACROH2A1, RYR2, MDH2, PRDX6, VAPB, GNG2, ATP1B3, ITM2B, YKT6, AP2S1, MPZ, CACNA1E, DCTN3, BCAP31, MTA3, RPL30, MAP1B, GSN, VCP, CDCP2, ELAVL4, PPP2R1B, ATP1A1, DPP3, HARS2, NME2, PRDX2, TTC9B, PLXNA4, CHMP6, SFN, MAOA, VPS18, HOMER1, DENND11, CAB39L, H1-0, NIPSNAP2, PKM, ACSL1, DYNC1LI2, SLC16A1, MB, MAP2, LMBRD1, BSN, PIP4K2A, ETNK2, HERC1, PSMA8, TPP2, ABCD3, ANKRD13A, CACNG3, GLUL, PSMA4, TLN2, DEF6, SLC13A1, HTT, SLC6A17, RHOC, RPS20, SH3GLB2, MYO1D, TUT7, CNP, CP, SLC6A11, STX4, GOLGA7B, UBE2D2, HUWE1, SCAMP5, NLGN3, TTC31, GRM7, RPL19, PLPP3, ATP6V1E1, GCN1, GJB1, ATP6V0A1, NPTN, YWHAE, FABP3, SYNJ1, USP25, MYH13, SEPTIN7, ISG15, KIF1A, SF3A1, GDAP1L1, SCG2, LMNB1, CAVIN1, SYT1, PABPC1, UBA1, NUP98, HSPA6, SPTAN1, TSC22D3, DPP10, KIRREL3, MAP4K4, HTATIP2, CBR3, ARPC1A, ARL6IP5, PSAT1, FABP4, RTN4, WDR47, VDAC3, CPNE3, CADM2, RAB3A, STAM2, MCEE, PURB, SCP2, PLPPR4, CLCN2, CORO2B, RAN, PPP2R5E, AP3D1, RPL4, RAP1GDS1, SLC20A2, CACNG4, ITGB2, AP2M1, VDAC2, STXBP1, PI4KA, RPL23A, IARS1, SND1, ITM2C, ACADVL, FUNDC2, UBE2E1, HSP90AB1, HERC2, KIAA1549L, CUL3, UHRF2, MORC2, ITPR1, THOP1, UBQLN4, PSMD7, AVL9, RAB11A, CYB5R1, EIF4A2, VBP1, FAM131A, IPO5, RAB8A, APOE, MAG, FAF1, USP34, CPNE5, VDAC1, FLOT2, CARS1, DCUN1D2, ATP5F1B, FRY, FAM107A, EFHD1, PYGB, CLCN6, SPA17, PAPSS1, NAPB, RIOK3, PLCB1, KCNMA1, UBA3, NOVA2, GNAI2, IQSEC1, DNM1, LRP1, UMPS, NIPAL2, MPI, ARL6IP1, AP2A2, EPN2, PLCL2, ABCA9, RALA, HK1, FARP1, MDH1, CDH2, CSPG5, SYN2, EXOC4, ATP8A2, PLXNA1, SLC17A6, FAM171A2, RPL27, SLC4A4, CBX3, ATP8A1, RPS24, UNC45A, RPL7, H2BC8, HNRNPA3, CCT6A, RPL3, TRAPPC6A, PSMA6, TGFBRAP1, PRMT8, SLC7A14, PDXK, HSPB1, DLG2, XPO1, DPYSL2, PLXNA3, RAB39B, ADCYAP1R1, UBE2NL, SOD1, CAPN2, CADPS, EIF5A2, ACOT7, HNRNPK, INA, SLC2A1, KIF1B, NOS1, RPS2, CBX1, SRSF3, KRAS, AARS2, ADD1, HNRNPA1, ABCF2, RANBP1, FAM120A, DNAJA1, IL1RAPL1, TOP3B, HCFC1, TJP1, NUCLEOLIN, GYG1, G6PD, MARCKS, H1-1, AK1, UPF1, BIN1, EPRS1, MAPRE1, AP3B2, SYN1, SLC4A11, TRARG1, NUP205, PTPRN2, RPS13, CRMP1, ATP5PF, BROX, ABCE1, PGM1, AASS, PSMD13, RPS17, VAMP7, RAD23B, WDR48, SBF1, PCDH1, SPTBN1, GPM6A, REEP5, PDCD6IP, KIF5B, BZW1, PYGL, NECAB2, HNRNPR, SNRPA1, GNPDA2, NCAPH, PTP4A2, MINDY2, OTUB2, CAMK2D, ABCA1, PAFAH1B1, CALCOCO2, DNAJA2, EEF1D, VAMP1, GRIA3, NOP56, PFN2, CANX, CPNE2, NCAM2, EIF4G1, HDAC1, H2AX, TNNT3, RABGEF1, GDI2, MAP2K2, PURA, PCLO, CLASP2, PPP3CA, SLC8A1, EFR3B, RPE65, VPS33A, AKAP12, EXOC5, NCALD, NAMPT, NRSN2, CALM1, GPS1, CCDC136, SH3GL2, DARS1, SLC12A2, NRXN3, PSMC6, DYNLRB1, ADCY6, ARPC2, PLEC, PEA15, SYT12, PGAM2, CNKSR2, PPA1, DDI2, DYNC1H1, SLC44A1, IDH1, GNA13, CRYZ, NAPA, HBG1, PPP3R1, SYT2, MYO1B, TUBA1C, ZZEF1, ZFR2, TPM1, USP24, CRABP1, SCN8A, LRSAM1, TPI1, FMO4, TALDO1, CACNA1B, DPYSL3, RAB3C, HEBP2, GLIPR2, RPS3A, SLC8A3, SF3B3, SLC39A3, PLP2, KRT76, ATP1B1, SNX2, RAB6B, PSMD2, ATP2B4, MTPN, DIRAS1, APLP1, RGS7, GJD2, TCP1, RIMS2, NDUFA5, TRAPPC8, YBX1, SLC22A4, DYNC1I1

Column: media-3.xlsx-Ub_corrected-Human_Gene_sysmbol; media-3.xlsx-Ub_age_changes-Human_Gene_sysmbol
Genes (929): EPB41L5, USP5, EXOC4, CYP20A1, MYH13, ATP6V1H, EIF1AX, ADRM1, NOS1, VSNL1, HCFC1, ATP2A2, PSMA5, SNX27, DNAJB6, VAMP1, NDRG1, YARS1, WDR48, ATP8A1, PLCL2, RNF185, CAT, PTPRD, RPL4, FAM107A, UBE2K, WDR47, SH3GL2, OGT, GJD2, APOE, ABCF3, HSD17B4, TUT7, SV2A, DCUN1D2, SGTB, RPS13, EEF1A1, SLC6A11, UMPS, HNRNPK, NUP98, HGS, HTT, UBR4, RAB7A, GOLGA7, ATP8A2, VPS35L, HOMER1, NCAM1, NPDC1, SLC4A4, ANKH, MAPK8IP1, GNG7, GNAI1, PSME3, CPT1A, OTUB2, PPM1E, STX1B, BROX, ISLR2, RABEP1, FUNDC2, SNAP91, TPP2, PLCB4, RPL27, SLC8A3, UBE2D2, LRP1, PHKB, SLC6A1, HNRNPAB, SLC4A11, SYN2, CAPZB, BMPR1A, LMNB2, HEBP2, MB, TOM1L2, MFAP3L, CPNE7, RPL14, ACTR1B, POLR2A, CALY, ADCYAP1R1, AHNAK2, ROBO2, AVL9, SF3A1, PLPPR4, MYO1B, GLUL, MACROH2A1, PAPSS1, CCT5, SCAMP1, HARS2, MSN, BSN, CORO2B, PTPRF, LARS1, TPI1, HNRNPR, BCAP31, SEMA4C, PCMTD1, DPP10, GJB1, EIF3L, EZR, GNA12, PLXNA2, GNA13, PSMB3, UCHL1, SYN3, SCN2B, RAB8B, TYRO3, CASK, TOMM34, ACSL1, HUWE1, PEA15, CPNE2, TTC9B, DNM3, CD44, PLXNA4, ELAVL3, RAB39B, AHSG, KRT32, ATP5PF, RAP1GDS1, HPCAL1, RPL19, HTATIP2, GGA3, CUL5, RAB6B, GDPD2, KCNA1, SLC6A13, PLXNA3, CNP, OLA1, MAPT, RPS3A, PSAT1, GPI, CS, VDAC1, PSMD1, GSN, GRIA3, CLCN6, RPS7, MAP1A, PRKAR1B, ATP1B3, RHOC, ADD1, THOP1, KCNMA1, RAB6A, UBA3, GAPVD1, PLCXD3, REEP5, KIF1A, PRDX2, ABHD17A, SLC16A3, KIF5A, SLC22A4, IPO7, RPS8, TMEM106B, MAP4, ISG15, CBR3, NAMPT, SCP2, PAFAH1B1, DMXL2, ABCA3, NDUFA5, DPYSL3, EFHD1, DPYSL2, SLC12A2, DYNC1LI2, TOP3B, SCCPDH, PSMA4, AP2S1, UHRF2, RPL7, RAB35, RAB3A, TOLLIP, MFN2, SLC13A1, GJA1, CSNK1A1, LMNB1, ABCA9, IPO5, HBG1, CRYZ, SULT2A1, NSFL1C, MTMR7, KIAA1549L, TNNT3, LIN7C, STMN2, PCDH1, NRXN3, VTI1B, CAPZA2, ROBO1, BZW1, PTPN23, APPL1, CCT4, CPNE3, VAPB, MTURN, CAV1, PLD1, USP34, RPS11, PPCS, FSCN1, ADCY6, PSMA3, SV2B, RYR2, STAM2, EML4, CUL1, CP, CPNE1, IARS1, SIPA1L1, SLC17A6, SHISA7, MYH10, MDH1, MGRN1, SLC17A8, GGT7, NAPG, PPIF, RTN4, ARPC1A, CCT6A, TMOD2, RPL6, EXOC5, CPE, ATP6V0A2, NAPB, PICALM, RANBP1, RPL7A, PITPNA, PSMD13, NDRG4, SYT12, UPF1, SLC20A2, MAP6, VPS33A, PDCD6IP, PRKCD, VAMP7, AASS, SMARCC1, AP3D1, FABP3, MAPK10, DCTN3, LRSAM1, EIF4A2, MTOR, HNRNPA3, CACNG3, ALDH7A1, H2AX, UBE2G1, DOCK3, ANO1, GNAZ, EPB41L2, CLTC, SFPQ, KRT76, CCT3, CKB, COPA, GDI1, YKT6, TLN2, PPP2R1B, EHD3, CACNG4, SLC4A7, CMPK1, RABGEF1, CHMP6, AP3B2, PFKFB4, MYO1D, SLC6A15, RPL13A, HDAC1, RPS20, TMX3, RPS24, DLG2, GNPDA1, RAB1B, SRSF3, AMPD2, MPI, NCALD, UBXN7, RPL3, MPZ, PRMT5, RUFY3, ARL3, GNB1, DEF6, DYNC1H1, AP2A2, NIPSNAP2, CADPS, PSAP, QKI, ATP2B1, H1-1, PDPK1, MAP4K4, PSMA6, GIPC1, NUP160, SDC3, SLC44A1, YWHAB, TKTL1, TRMT2B, TOMM70, RAB10, MAP2K2, MTX1, RTN1, MYO1C, DLG1, DIRAS1, GRAMD4, SETSIP, DAG1, SLC22A7, MAP2, EPDR1, RPS4Y2, MTPN, CTSD, CLCN2, SCAI, XKR5, CDH6, ANK1, NEDD4L, SLC1A2, RPL28, NARS1, RNF141, FAF2, CAB39, GOLGA7B, HMGB1, IQGAP1, PYGL, VAT1, TBCA, PALM, CALM1, H3-3A, PURB, DNAJC5, RAD23B, FABP2, MCM4, DPP3, VIM, HERC1, ZZEF1, HSPA6, UCHL3, ARL6IP1, VPS35, STX4, SLC27A1, DPYSL5, UBA52, RPL18A, NAE1, PGAM2, EFR3B, PIP5K1A, ADGRB1, CELF2, USO1, MDH2, RALA, ATP1B4, KCNJ15, CCT2, ERH, NBEA, CAMK2A, SEPTIN7, ATP6V1E1, TJP1, NEFM, FLOT2, ABCD3, PFN2, MARCKSL1, HSPB1, TUBA1C, IQSEC1, SLC39A3, ITM2B, AHCYL1, CANX, SF3B3, CMAS, GABBR2, GPM6B, SPART, CFL2, CNOT10, EPB41L1, YBX1, USP9X, LAPTM4A, MAP1B, NUP205, IDH1, YWHAG, NINJ2, NACA2, UBXN6, GFPT1, PIP5K1C, SCG2, BCAS1, FRYL, RPL23A, TMEM63B, DNM1, TSC22D3, VPS36, UCHL5, CBX3, CHMP2B, NOVA2, ARL8B, ARL6IP5, SNCB, GNAQ, PLP2, SLC35G4, PGK2, UBL3, PI4KA, ASCC3, SRSF1, CAMK2D, RPL11, TCP1, METAP2, CCDC50, ANK3, PRKACG, VWA5A, BIN1, VDAC2, LDHB, SOD1, TRARG1, SPTBN1, ARPC5, NGLY1, SLC32A1, MINDY2, PPP2R5E, DRG2, DPYSL4, RAPGEF4, DDI2, TGFBRAP1, GABRB2, CDIP1, AP2M1, CDC50A, CYFIP2, SYNJ1, RIOK3, ADGRL3, SYN1, INSR, PSMD7, GRM7, NOP56, ITM2A, RAB2A, NCAM2, RBMXL2, HPCAL4, PFKP, ATP6V1C1, TRAPPC11, STK39, FABP4, UBASH3B, HSP90AA1, PDXK, JAM3, VPS18, RPL30, RPS3, PLPP3, CCDC136, ACBD7, EEF1D, SRSF4, FABP7, SCN8A, ANKRD13A, UBA2, CAND1, RAB14, RPL10A, GPS1, ARRB1, PCLO, GOT1, PSMD2, RAB3C, AKAP12, ELAVL4, S100P, SNX2, TFAM, CNKSR2, NIPAL2, LTF, UBE2L5, ACADVL, PABPN1, ALDH3A2, CNTNAP4, IQSEC2, PPP2CA, NEFH, LMBRD1, AP1B1, DLK1, PACSIN1, DENND11, PLCB1, PKM, SLC24A2, RIC8B, SNAP25, NRSN2, ANK2, RPL24, SLC47A1, UBA1, NECAB2, GDI2, RAP1A, RAB8A, SNRPA1, UBE3A, GNAL, GPM6A, BIRC6, SLC7A14, CA14, SYT2, SLC25A6, YWHAE, ATP5F1B, CAB39L, PABPC1, PSMC3, PSMG2, UBFD1, PRKCE, RAB5C, PIP4K2A, DCAKD, VDAC3, PSMC2, PPP3CA, PURA, MAPK1, PPA1, CUL3, MYO6, GNAO1, ZFR2, RPS10, KRAS, RBP5, EPS15L1, COX4I1, SPA17, ATP1B1, DDX39A, SLC13A5, ANKIB1, EIF4G1, STAM, STXBP1, FKBP1B, USP24, GPHN, COPS6, RALGAPB, CLIC4, FARP1, PPP1CC, TRAPPC6A, SPTAN1, EEF1G, DARS1, PTPN11, FMO4, ELFN2, KIF5B, PGM1, DYNC1I1, RPL13, NCAPH, CPNE5, NLGN3, CSE1L, SLC6A17, ANXA13, MAGOHB, NAP1L4, ARPC2, XPO1, SH3BGRL3, USP25, PRMT8, ITGB2, NME2, CYB5A, IL1RAPL1, NTRK2, RPS9, CIRBP, HP1BP3, GNAI2, BPGM, CDC42, LDHA, CSPG5, HNRNPA1, APLP1, DNAJA1, MORC2, PRKAR1A, FRY, RPN1, TUBGCP2, ATP6V0D1, NOAZFP, NUP107, PAM, SLC16A1, BIRC3, UBE2E1, SLC8A1, GLIPR2, EPB41L3, ENO1, SYPL2, GNG2, ABCF2, ELAVL2, PDE8A, HRAS, CPLX3, GCN1, AGL, PTPRS, SND1, HCN1, ITM2C, ABCE1, NONO, RPLP0, HNRNPU, MYH9, CLASP2, MARCKS, CACNB1, CCT7, CTBP1, PHGDH, ALDH18A1, CARS1, CYP19A1, ABCA1, RNF123, MCEE, CYB5R1, CADM2, TNPO2, CRABP1, NSG2, CALCOCO2, ADAP1, PSMB1, CACNA1B, SLC44A2, MAOA, RPS17, KHDRBS1, PRPS2, NSF, DIP2B, FIS1, WWP1, PSMC6, UBA7, PTPRN2, PRDX6, NAA15, NAPA, SYP, DNAJA2, ANXA11, NMNAT2, GSTA1, VCL, HSDL1, KIRREL3, MCAM, HMGB2, G3BP2, IMPDH1, PTP4A2, MLC1, SBF1, CDCP2, MAG, NRXN1, CDH2, TP53BP1, HNRNPL, EPN1, SYNE1, HERC2, SEPTIN6, NUCLEOLIN, TPM1, VPS26B, ATP6V0A1, RAB26, IFI44L, ABHD17B, CHIC1, XPO7, ATP6V1F, CAPN2, INA, ATP2B4, DCTN1, MBP, STXBP6, UNC45A, SLMAP, NRCAM, IKBKG, APOA1, H1-0, CBX1, EPN2, PSMA8, VTI1A, CAVIN1, PAK1, VCP, PPP3R1, ATP5F1D, UBQLN4, USP7, SLC12A5, PPP1R7, GRIA2, UBE3B, SLC2A1, ALAD, TTC31, DYNLRB1, USP4, ATP2B3, RUVBL2, DYNLL2, GAPDHS, RAB4A, PLEC, GNPDA2, SYT1, FAF1, GDAP1L1, HK1, RPSA, EPB41, RAN, MAPRE1, GAD1, PYGB, SH3GLB2, HSPA4, EPS15, ITPR1, PLXNA1, UBE2NL, ATP1A1, GSTP1, CNTNAP2, TFG, HSD17B12, PTMA, ETNK2, CCT8, ATP5MG, S100A3, ATP2B2, VBP1, FAM120A, GFAP, HSP90AB1, HNRNPUL1, ANO2, CALB2, PSMA2, G6PD, SCAMP5, DNAJB2, AARS2, SFN, ATP2A3, MTA3, WBP2, SCYL3, NFASC, XRN2, SDC2, SYT11, MACROH2A2, ITCH, FAM131A, KIF1B, VPS45, S100B, SLC3A2, CNDP1, GYG1, CACNA1E, LGALSL, CRMP1, ATP6V1G1, PANX1, RPE65, L1CAM, FTL, AK1, GABRA1, CPLX1, DCTN4, ACOT7, RAD23A, FAM171A2, RSU1, TMEM63A, DDR2, MTCL3, LRP8, SEPTIN12, TALDO1, RAB11A, EPRS1, MRPL24, RIMS2, ARHGAP1, RGS7, EIF5A2, MFN1, TRAPPC8, MPP2, NPTN, PCDHB2, NECTIN1, SLC6A9, RPS2
